Paper: PMC4663677
Source: Rummagene, which extracts columns of genes from supplementary tables. Genes are given as human symbols even where the study used another organism, and not in the table's order.

Column: ncomms9653-s2.xlsx-S-Table_1-Unnamed_8
Caption: Supplementary Data 1eSNP - gene pairs identified for the primary eQTL analysis in the PrCa risk regions of interest and Supplementary References
Genes (137): AHRR ANO1 ARFGAP3 AS3MT ASCL2 ATE1 ATP9B BHLHA15 BLOC1S6 BMPR1B BORCS7 C10orf95 C14orf39 C3orf38 C5orf34 CABLES2 CATSPERG CDKN2A CEACAM21 CFAP44 CHMP2B COL2A1 COMMD10 CTBP2 CTSS CXCL8 DTX4 EBF2 FAM156A FGFR2 FOXP4 GALNT16 GDF7 GEMIN4 GGCX GJB1 GPR143 HAPLN1 HLA-C HLA-DQA1 HLA-DQA2 HLA-DQB1 HLA-DQB2 HLA-DRB1 HLA-DRB5 HNF1B IRX4 ITGA6 KCNN3 KLF11 KLK11 KMT5B KRT18 KRT8 LDAH LIME1 LMTK2 LPCAT1 LRATD2 LRP5 MARVELD3 MCM3 MICA MLPH MMP7 MSMB MYC MYO6 NCOA4 NKX3-1 NOL10 NOTCH4 NT5C2 NUCKS1 NUDT11 OR13A1 OTX1 PAWR PGD PIBF1 PIK3C2B PLCD1 PLEKHH2 PLOD2 POGLUT2 POU5F1B PPA2 PPP1R14A PPP6R3 PSMD5 PSORS1C1 RAB17 RAB29 RAD23B RASSF6 RGS17 RPL3 RPS9 RUVBL1 SESN1 SFXN2 SHROOM2 SKIL SLC22A2 SLC22A3 SLC25A37 SLC68A1 SLC6A19 SLC7A3 SLC9A8 SMIM13 SOX9 SP8 SPINT2 STARD8 STC2 STYX SV2A SYNJ2BP TBX1 TBX5 TLCD3A TMPRSS2 TNS3 TRIP13 TSPYL1 TTLL12 TUBA1B USP28 VARS2 VGLL3 VPS53 VWA7 WDPCP ZBTB38 ZGPAT ZNF652

Column: ncomms9653-s3.xlsx-S_Table_2-Unnamed_11
Caption: Supplementary Data 2Number of SNPs and genes evaluated for each of the PrCa risk regions for the primary eQTL analysis
Genes (31): ARFGAP3 ASCL2 BMPR1B C14orf39 CFAP44 CHMP2B COL2A1 COMMD10 CTBP2 DTX4 FOXP4 GGCX GJB1 HNF1B IRX4 ITGA6 MARVELD3 MMP7 MYO6 NOL10 NUDT11 RGS17 RUVBL1 SESN1 SLC22A3 SLC7A3 SYNJ2BP TBX1 TBX5 TMPRSS2 TUBA1B
